Gene lists read by software from the paper's tables and supplementary files (Rummagene). Names were converted to human gene symbols, whatever the organism studied; row order is not kept.

Genes (21): AJUBA B4GALT5 BAMBI BUB3 CD24 CDK19 CREBRF EID2 H2AC7 H2BC11 H3C4 HOXA9 JADE1 LMO4 PAX6 PMAIP1 PPARGC1A SLC7A11 SOS2 SOX4 TMEM107
Column: main.nxml--Gene_symbol
Caption: Significant DEGs were observed in this study, as presented in **Table 2**  Gene expression profile of significantly differentially expressed genes from three groups of our datasetsLOC695323TMEM107LOC695427HIST1H2ADHOXA9LOC705469BAMBIPMAIP1LMO4PAX6AJUBACREBRFCD24JADE1HIST1H2BJSLC7A11EID2SOX4HIST1H3DB4GALT5PPARGC1ABUB3SOS2CDK19

Genes (141): ADAM10 AJUBA ALDH2 AMOTL2 ANK2 ANKRA2 B4GALT5 BAMBI BIRC3 BRI3 BSDC1 BTBD7 BUB3 CAMK2D CD24 CDK19 CDK8 CDKN1B CEBPD CHAC1 CLDN1 CLDN2 COQ10A COQ9 CRADD CREBRF CRYL1 CSF2 CTBP2 CTDSP2 CTTNBP2NL CUL4B CXXC5 DAPK1 DDIT3 DDIT4 DNAJB1 EID2 EIF5 ELOVL6 EMX2 ENOSF1 ERMP1 ESYT2 EXOSC10 FAM13A FBXO21 FBXO34 GDF15 GOLPH3L GOT1 GSE1 H1-3 H1-5 H2AC25 H2AC6 H2AC7 H2BC11 H2BC14 H3C4 HBP1 HERPUD1 HEXB HIBADH HIVEP2 HNF1B HOXA10 HOXA3 HOXA5 HOXA9 ID1 IP6K2 ITM2B JADE1 JDP2 JMY KIFBP KLHDC2 LAMB1 LMO4 MAGEB1 MAP3K1 MAPKBP1 MAT2A MOXD1 MYLIP MYOF NAB1 NCOA2 NCOA4 NEIL3 NR2F2 OXR1 PAX6 PCDHA11 PELI2 PHGDH PID1 PIK3CB PMAIP1 PPARGC1A PPCS PRKX RAB3IP RAB6A RALBP1 RAPGEF2 RB1 RBMS1 RNF128 RRAGC SAT2 SFRP1 SIAH1 SLC26A2 SLC7A11 SOS2 SOX30 SOX4 SPRY2 SRSF6 SSH2 STAU1 TBL1X TIMP1 TMEM107 TMEM33 TMEM60 TNFRSF21 TOB1 TOP1 TRIB1 TRIB3 UBAC1 ULK1 ZBED11 ZFAND5 ZFP36L1 ZFP36L2 ZMYND8 ZNF667
Column: mmc2.xlsx-Sheet1-Gene_symbol; mmc1.xlsx-Sheet1-Gene_symbol
Caption: Table S1. The top 250 DEGs are listed in our analysis. The table also illustrates P value, F, gene symbol, and gene title

Genes (20): AJUBA B4GALT5 BAMBI BUB3 CD24 CDK19 CREBRF EID2 H2AC7 H2BC11 H3C4 HOXA9 JADE1 LMO4 PAX6 PMAIP1 PPARGC1A SLC7A11 SOX4 TMEM107
Column: mmc3.docx-0-Gene_Symbol
Caption: Table S2. The top 250 DEGs are listed in this table. The table also illustrates adj.Pvalue, Pvalue, gene symbol, and gene title

Paper: PMC9874307
